Source: Rummagene, which extracts columns of genes from supplementary tables. Genes are given as human symbols even where the study used another organism, and not in the table's order.

Genes (1153): A2M, AARD, ABRACL, ACADSB, ACAN, ACP5, ACTA2, ACTG2, ACTN1, ACTN4, ADAMTS1, ADGRG1, ADIRF, ADM, AEBP1, AFF3, AGO2, AGR2, AGR3, AGRN, AGT, AHCY, AHNAK2, AKAP13, AKAP9, AKR1A1, AKR7A3, ALCAM, ANAPC11, ANGPTL4, ANKH, ANKRD10, ANKRD11, ANKRD30A, ANKRD36C, ANKRD50, ANTXR1, ANXA1, ANXA2, ANXA3, ANXA8L1, AOPEP, AP2S1, APOC1, APOD, APOE, APP, AR, ARFGAP1, ARFGAP3, ARGLU1, ARHGAP21, ARHGAP29, ARHGEF9, ARID5A, ARID5B, ARL4A, ARL4C, ARMC8, ARPC1B, ARPC3, ARRDC3, ASPH, ASS1, ATAD2, ATF3, ATF4, ATL2, ATP1A1, ATP2B4, ATP5F1A, ATP5F1B, ATP5F1E, ATP5MC2, ATP5MC3, ATP5ME, ATP5MF, ATP5PB, ATP5PD, ATP5PF, ATP6V0E2, ATP6V1F, ATP6V1G1, AURKAIP1, AZGP1, BACE2, BAMBI, BANF1, BEX3, BGN, BIK, BLVRA, BOC, BPNT2, BRK1, BRWD1, BSG, BST2, BTF3, BUB3, BZW1, C12orf57, C19orf53, C1GALT1, C1QBP, C1R, C1RL, C1S, C3, C5orf46, C9orf152, CA2, CALD1, CALM1, CALM2, CALM3, CALR, CALU, CAPN2, CAV1, CAV2, CAVIN1, CAVIN3, CBX3, CC2D1A, CCDC107, CCDC14, CCDC88A, CCL28, CCN1, CCN2, CCNL1, CCNL2, CCNP, CCT3, CD109, CD151, CD164, CD44, CD47, CD55, CD59, CD74, CDC42, CDC42BPA, CDC42EP1, CDC42EP3, CDC50A, CDH3, CDK12, CDK18, CDK5RAP3, CDK6, CDKN1A, CEBPB, CEBPD, CEP15, CEP70, CFD, CFL1, CFLAR, CHAD, CHCHD1, CHCHD2, CHCHD5, CHCHD7, CHD2, CHD7, CHD9, CHGB, CHI3L1, CHI3L2, CHKA, CHLSN, CHMP2A, CHPF, CHPT1, CHRDL2, CHST3, CHST9, CIB1, CIMAP1B, CISD3, CISH, CKS2, CLDN1, CLDN4, CLIC4, CLMN, CLSTN1, CLTB, CLU, CMBL, CMTM7, COA3, COL11A2, COL12A1, COL16A1, COL18A1, COL1A1, COL1A2, COL27A1, COL2A1, COL4A2, COL5A1, COL6A1, COL6A2, COL6A3, COL8A1, COL9A2, COL9A3, COPB2, COPE, COPS9, COPZ1, COX14, COX16, COX5A, COX6C, COX7B, COX7C, COX8A, COXFA4L2, CP, CPQ, CPXM2, CRABP2, CRAT, CREB3L2, CREB3L4, CREBZF, CRELD2, CRIP1, CRISPLD1, CRYAB, CSNK1E, CSPG4, CSRP1, CST3, CTHRC1, CTSB, CTSF, CTTN, CX3CL1, CXADR, CXCL14, CXCL16, CYB5A, CYB5R3, CYCS, CYP4X1, D2HGDH, DAZAP2, DCPH1, DCTPP1, DCXR, DDIT4, DDR1, DDR2, DDX17, DDX39B, DEGS2, DENND2B, DEPP1, DHCR24, DHRS3, DHX36, DLX5, DMD, DNAJC12, DNAJC19, DNALI1, DPYSL3, DSC2, DSG2, DSG3, DST, DTNB, DUSP4, DUT, DYNLT1, ECHS1, ECM1, ECRG4, EDN2, EEF2, EFEMP1, EFEMP2, EFHD1, EFNA1, EGFR, EGLN3, EGR1, EID1, EIF3F, EIF3I, EIF4B, EIF5A, ELAPOR1, ELF3, ELF5, ELOB, ELOVL5, EMP1, EMP3, EN1, ENO1, ENO2, ENOSF1, ENSA, EPHB3, EPS8L2, ERO1A, ERP29, ERRFI1, ESR1, ETNK1, ETV6, EVL, FABP5, FABP7, FAIM, FAM13A, FAM3B, FAM3C, FASN, FAT1, FBLN2, FBP1, FBXO2, FBXO32, FGFBP2, FGFR1, FHL2, FIS1, FKBP10, FLNA, FLNB, FMO2, FMOD, FN1, FNBP4, FNDC3B, FNTA, FOLR1, FOSB, FOXA1, FOXC1, FRZB, FSCN1, FSIP1, FSTL1, FTL, FUS, FXYD5, FXYD6, FZD6, GAA, GABBR1, GABRE, GABRP, GALNT6, GAMT, GAPDH, GAS6, GATA3, GBP1, GBP2, GCSH, GEM, GFRA1, GGCT, GJA1, GLG1, GLO1, GLS, GLUL, GNAS, GNG5, GOLGA8A, GOLGA8B, GPAA1, GPC1, GPM6B, GPNMB, GPR160, GPRC5A, GPRC5B, GPX4, GRAMD2B, GRB2, GRINA, GSDMC, GSN, GSTM1, GSTM3, GTF2H5, GTF3A, GTF3C6, H1-2, H2AJ, H2AZ2, H3-3A, H4C3, HACD2, HAPLN3, HERPUD1, HGSNAT, HIGD2A, HILPDA, HINT1, HLA-A, HLA-B, HLA-C, HLA-DMA, HLA-DPA1, HLA-DPB1, HLA-DRA, HLA-DRB1, HLA-DRB5, HLA-E, HLA-F, HM13, HMGB2, HMGB3, HMGN2, HNRNPA0, HNRNPA1, HNRNPF, HOOK2, HOOK3, HOXB2, HRCT1, HSD17B10, HSP90B1, HSPA5, HSPA8, HSPE1, HSPG2, ICAM1, ID1, ID4, IFI44L, IFI6, IFITM2, IFITM3, IFNGR1, IFNGR2, IFRD1, IFT25, IGF1R, IGF2, IGFBP3, IGFBP7, IL34, IL6ST, ILF2, IMPDH2, IQGAP1, ISCU, ISLR, ITGA2, ITGA3, ITGA6, ITGB1, ITGB4, ITGB6, ITGB8, ITM2B, ITM2C, JAG1, JMJD1C, JTB, KANSL1, KCNE4, KCNK15, KCNMA1, KCNN4, KDSR, KHDC4, KIAA0930, KIAA1217, KIFC2, KIT, KLF10, KLF4, KLF5, KLF6, KLK10, KLK5, KMT2E, KPNA2, KRT14, KRT15, KRT16, KRT17, KRT18, KRT23, KRT5, KRT6B, KRT7, KRT8, KRT81, KRT86, KRTCAP3, LAD1, LAGE3, LAMB2, LAMB3, LAMC1, LAMC2, LAMTOR2, LAPTM4A, LAPTM4B, LARP6, LCN2, LDHB, LDLRAD4, LENG8, LEPROT, LGALS1, LGALS3, LIMD2, LIMK2, LITAF, LMAN1, LMF2, LMNA, LMO4, LOX, LOXL2, LPCAT1, LPCAT2, LPIN1, LPP, LRP1, LRP6, LRRC26, LSM3, LSM4, LSM5, LSR, LTBP2, LTBP3, LTBR, LTO1, LUC7L3, LY6E, LY6K, LYN, MACF1, MAFF, MALL, MAML2, MAP1B, MAP1LC3A, MAPK8IP3, MAPT, MATN2, MBNL1, MBNL2, MDFI, MDH2, MDK, MDM4, MEAF6, MEF2A, MEF2C, MELTF, MEST, MET, MFAP2, MFAP3L, MFAP5, MFGE8, MGP, MIA, MICOS10, MIEN1, MLPH, MMP14, MMP2, MMP7, MON2, MPZL1, MPZL2, MRAS, MRC2, MRFAP1, MROH1, MRPL20, MRPL24, MRPL41, MRPL52, MRPL54, MRPL57, MRPS15, MRPS16, MRPS22, MRPS33, MRPS34, MRPS6, MSLN, MSN, MT-ATP6, MT-ATP8, MT-CO3, MT-ND2, MT-ND3, MT1E, MT1X, MT2A, MTDH, MTR, MTSS2, MUCL1, MXRA8, MYH11, MYH9, MYL9, MYLK, MYO1E, MYO9A, MZB1, N4BP2L2, NAA38, NACA, NAMPT, NAPA, NAT1, NAXE, NCOA7, NDRG1, NDRG2, NDUFA12, NDUFAB1, NDUFAF3, NDUFB1, NDUFB10, NDUFB11, NDUFB3, NDUFB4, NDUFC1, NDUFS5, NDUFS6, NDUFV1, NDUFV2, NEDD8, NENF, NET1, NFAT5, NFATC1, NFIB, NFIX, NFKBIA, NHERF1, NHP2, NINJ1, NKTR, NME4, NNMT, NOP10, NPC1, NPC2, NPEPPS, NPIPB5, NPM1, NPW, NR2F2, NR4A1, NRBP2, NRP2, NSA2, NTRK2, NUCB1, NXPH4, OBSCN, OBSL1, OFD1, OGFRL1, OGT, OLA1, P4HA1, P4HB, PA2G4, PAFAH1B3, PAM, PAPSS1, PARP14, PBX1, PCBD1, PCMTD1, PDCD4, PDE4B, PDE4D, PDE7A, PDIA6, PDLIM3, PDLIM4, PDLIM5, PDLIM7, PDXK, PDZK1, PDZK1IP1, PELI1, PERP, PET100, PFDN5, PFN1, PGGHG, PGR, PHB1, PHF14, PHF20L1, PHGR1, PHLDA1, PHPT1, PIEZO1, PIK3C2G, PIK3CB, PIK3R1, PIM3, PIP, PIP4P2, PKD1, PKIB, PKN2, PKP1, PLA2R1, PLAAT4, PLAG1, PLAT, PLEC, PLEKHB1, PLEKHS1, PLGRKT, PLOD1, PLOD2, PLOD3, PLPP1, PLPP3, PLS3, PLXNA3, PLXNB1, PLXNB2, PMEPA1, PMP22, PNISR, PNRC1, PNRC2, POGZ, POLR2E, POLR2J3, POLR2L, POMP, PPDPF, PPFIA1, PPFIBP1, PPIA, PPIB, PPP1CA, PPP1R13L, PPP1R16A, PPP1R1B, PPP4C, PRDX2, PRDX4, PRELP, PRKACB, PRKDC, PRKX, PRNP, PROM1, PRR15, PRR4, PRRC2B, PRRC2C, PSAP, PSMA3, PSMA5, PSMB3, PSMB6, PSME2, PSME4, PTGDS, PTGES3, PTK2, PTK7, PTN, PTP4A2, PTPN14, PTPRF, PTPRK, PTTG1, PTTG1IP, PYCARD, PYGB, QDPR, QSOX1, RAB11A, RAB13, RABAC1, RABEP1, RACK1, RAN, RARRES1, RB1CC1, RBBP6, RBBP7, RBFOX2, RBM25, RBM3, RBM39, RBMS1, RBPMS, RC3H1, RCAN1, RCN1, RCN2, RCN3, REEP6, RGMA, RGS10, RGS16, RGS2, RHOBTB3, RHOH, RIOK3, RND3, RNF145, RNF19A, RNF213, RNF24, RNPC3, ROPN1B, RPA3, RPL12, RPL13A, RPL14, RPL15, RPL19, RPL21, RPL23, RPL23A, RPL24, RPL27, RPL28, RPL29, RPL30, RPL31, RPL34, RPL35, RPL36A, RPL38, RPL41, RPL6, RPL7A, RPLP2, RPS11, RPS12, RPS14, RPS15, RPS15A, RPS24, RPS25, RPS26, RPS3, RPS3A, RPS4X, RPS6, RPS8, RPSA, RRBP1, RSF1, RSRP1, RTRAF, RUNX1, RWDD1, S100A1, S100A10, S100A2, S100A4, S100A6, S100B, S100P, SAA1, SAA2, SAP18, SARAF, SAT1, SBSPON, SCARB1, SCOC, SCP2, SCPEP1, SCRG1, SCUBE2, SDC1, SDC2, SDC4, SDHC, SEC31A, SEC61A1, SEC63, SELENOH, SELENOM, SELENOS, SELENOW, SEM1, SERF2, SERINC2, SERPINA5, SERPINB5, SERPINE2, SERPING1, SERPINH1, SESN3, SESTD1, SETD5, SFN, SFRP1, SFT2D2, SGCE, SGK1, SH3BGRL, SH3BP2, SH3PXD2B, SIAH2, SIRPA, SLC12A7, SLC16A3, SLC1A5, SLC25A29, SLC25A3, SLC25A36, SLC25A37, SLC25A39, SLC26A2, SLC29A1, SLC2A1, SLC34A2, SLC35B2, SLC38A1, SLC38A2, SLC39A1, SLC39A6, SLC3A2, SLC40A1, SLC44A2, SLC44A4, SLC5A3, SLC75A1, SLC7A2, SLIRP, SLPI, SLURP1, SMG1, SMIM14, SMIM22, SMS, SMTN, SNAI2, SNORC, SNRNP70, SNRPB, SNRPD1, SNRPD3, SNRPE, SNRPF, SNRPG, SNX22, SOCS3, SOD1, SOD2, SOD3, SON, SORBS2, SOX10, SOX4, SOX6, SOX9, SPARCL1, SPATS2L, SPCS1, SPDEF, SPG7, SPHK1, SPIDR, SPINT1, SPON2, SPTBN1, SQLE, SQSTM1, SRARP, SRD5A1, SREBF2, SRI, SRP14, SRP9, SRRM2, SRSF11, SSBP1, SSPN, ST3GAL1, STAC2, STARD10, STAT2, STAT3, STC2, STEAP3, STK3, STMN1, STX16, SUN1, SUN2, SUSD3, SVIL, SYAP1, SYCE1L, SYNGR1, SYNM, SYT12, SYT8, TACSTD2, TAF1D, TAGLN, TANC1, TAP1, TAPBP, TBC1D9, TCEAL3, TCEAL4, TCF25, TCF7L2, TCIM, TCIRG1, TENT5A, TES, TF, TFAP2C, TFCP2L1, TFF1, TFF3, TGFBI, TGS1, THBS1, THBS2, TIA1, TIMM10, TIMM13, TIMM8B, TIMP1, TIMP2, TIMP3, TINAGL1, TM2D3, TM4SF1, TMA7, TMBIM1, TMBIM6, TMED3, TMED9, TMEM123, TMEM141, TMEM14B, TMEM165, TMEM213, TMEM256, TMEM259, TMEM43, TMEM45A, TMEM63A, TMEM68, TMSB4X, TNC, TNFAIP2, TNFRSF12A, TNFRSF1A, TNRC6B, TNS4, TP53BP2, TPM2, TPM3, TPRG1, TPST1, TPT1, TRABD, TRAM1, TRIM2, TRIM29, TRIM47, TRIM56, TRMT112, TRPS1, TSHZ2, TSPAN1, TSPAN13, TSPAN15, TSPAN3, TSPO, TTC36, TTC39A, TTLL4, TTYH1, TUBA1C, TUBB, TUBB4B, TUSC2, TUSC3, TXN, TXNDC17, TYMP, TYMS, UACA, UBA52, UBE2E3, UBE2N, UBR5, UCP2, UFC1, UQCC2, UQCRQ, VCL, VDAC1, VEGFA, VGLL1, VGLL4, VIM, VMP1, VPS13B, VPS29, VTI1B, WFDC2, WIF1, WSB1, WWP2, WWTR1, XBP1, YBX3, YIPF2, YWHAE, ZBTB20, ZFAND5, ZFP36L2, ZFTRAF1, ZG16B, ZKSCAN1, ZNF117, ZNF292, ZNF689, ZNF703, ZNF83, ZRANB2
Column: SYB2-20-e70076-s001.xlsx-jVenn-Supplementary_Table_S2_Identification_of_anoikis-related_genes_in_TNBC

Paper: PMC13245715
